Paper: PMC5557276
Gene lists read by software from the paper's tables and supplementary files (Rummagene). Names were converted to human gene symbols, whatever the organism studied; row order is not kept.

Column: v1.xml-Table_2-Gene
Genes (13): C2CD3, CPLANE1, DDX59, IFT57, INTU, OFD1, TBC1D32, TCTN3, TMEM107, TMEM138, TMEM216, TMEM231, WDPCP
